Paper: PMC12205365
Gene lists read by software from the paper's tables and supplementary files (Rummagene). Names were converted to human gene symbols, whatever the organism studied; row order is not kept.

Column: ieaf066_suppl_supplementary_file.xlsx-Group_S-Preferred_name
Genes (991): AAAS, AAMP, ABCF2, ABHD12B, ABHD13, ABHD16A, ABHD17B, ABHD18, ABHD3, ABHD5, ABRA, ADCK1, ADO, ADRM1, AFG1L, AFTPH, AGGF1, AIFM3, AKAP14, AKR1A1, ALKBH4, AMBRA1, AMMECR1L, AMOTL1, ANAPC15, ANGPT4, ANKFY1, ANKLE1, ANKMY2, ANKRA2, ANKRD13C, ANKRD13D, ANKRD39, ANKRD54, ANKRD6, ANO1, APBA1, APH1A, APLF, APLP2, ARL14EP, ARL6IP4, ARMC5, ARMC8, ARMH3, ASB3, ASTE1, ASXL2, ASZ1, ATG13, ATG14, ATL2, ATOSA, ATP5F1E, ATXN1, ATXN10, AVL9, B9D1, B9D2, BABAM2, BACC1, BBS1, BBS5, BBS9, BCL11A, BCL7A, BKGD, BLOC1S2, BLTP1, BLTP2, BLTP3B, BLVRB, BNC1, BNIP1, BNIP3, BOD1L1, BORCS5, BORCS6, BORCS8, BPHL, BRPF1, BRWD3, BSDC1, BTBD1, BTBD6, BTBD8, BTRC, BUD13, C15orf61, C16orf89, C19orf47, C1orf198, C2CD2, C2CD5, C2orf69, C5orf22, C6orf120, C6orf136, C7orf25, C8orf33, C8orf82, C9orf78, C9orf85, CAAP1, CAB39L, CAND1, CASC3, CASD1, CBY1, CC2D1A, CC2D2A, CCAR1, CCDC12, CCDC124, CCDC149, CCDC174, CCDC25, CCDC28A, CCDC47, CCDC6, CCDC66, CCDC85C, CCDC86, CCDC88A, CCDC93, CCDC97, CCNY, CCP110, CD151, CD164, CD2BP2, CDC40, CDC42SE2, CDH23, CDIN1, CDK5RAP2, CENPI, CEP20, CFAP184, CFAP206, CFAP263, CFAP299, CFAP36, CFAP52, CFAP57, CFAP91, CHCHD4, CHIC2, CHTOP, CIAO1, CIAO2A, CIAO2B, CIBAR1, CIDEC, CIMIP2B, CISD2, CISD3, CLEC16A, CLPTM1, CLPTM1L, CMC1, CNEP1R1, CNOT9, CNPPD1, COA8, COG6, COG7, COMMD2, COPS9, COQ8A, COQ9, COX16, CPAP, CPD, CPE, CPLX1, CPTP, CRISP2, CROCC, CSDE1, CSPG4, CSRNP3, CTNNBL1, CWC22, CWC25, CWF19L1, CWF19L2, CYB5D2, CYFIP1, CYRIB, CZIB, DAP, DCAF10, DCAF5, DCAF8, DCHS2, DCPH1, DCPS, DCUN1D1, DCUN1D3, DCUN1D5, DDA1, DDIT4L, DDRGK1, DENND6A, DERL1, DERL2, DESI1, DESI2, DGCR6, DGCR8, DIPK1C, DIPK2A, DNAAF10, DNAAF19, DNAAF3, DNAAF5, DNAAF6, DNLZ, DNTTIP2, DPCD, DPF3, DPH3, DPY19L1, DRC1, DRC4, DRC5, DTL, DTWD1, DTWD2, DYM, ECPAS, EDA, EDC4, EFHC1, EFHC2, EFHD1, ELAC2, ELMOD1, EMC1, EMC4, EMC6, EMC7, EMC8, EML1, EMSY, ENKD1, ENKUR, EOGT, EPB41L2, EPHX1, ERH, ESD, ESF1, ESPN, ESS2, ESYT3, ETFRF1, ETHE1, EVI5L, EXD2, F13A1, FAABTP, FADD, FAM114A2, FAM117B, FAM135B, FAM151B, FAM161A, FAM177A1, FAM185A, FAM20B, FAM50A, FAM76B, FAM8A1, FAM91A1, FAN1, FANCD2, FANCI, FANK1, FASTKD3, FASTKD4, FBXL14, FBXL15, FBXL16, FBXL20, FBXL4, FBXL6, FBXL7, FBXO33, FBXO42, FBXO45, FBXO9, FBXW4, FBXW7, FBXW9, FCF1, FEM1B, FEM1C, FERRY3, FGFR1OP2, FHIP2A, FIBP, FICD, FNDC3A, FNIP1, FOXRED1, FRA10AC1, FRMD4A, FRMD5, FRY, FST, GAS1, GATAD1, GCC1, GCNA, GEMIN5, GEMIN7, GET4, GFOD1, GGACT, GGCT, GIGYF1, GLIPR1, GLIS1, GLIS2, GLMP, GLYATL3, GMNN, GNB1L, GNB4, GNL3, GOLGA1, GOLGA2, GOLGA4, GOLGA7, GORAB, GPANK1, GPKOW, GPM6B, GPR143, GPR155, GPS2, GREM2, GSAP, GSKIP, GTF2H5, GTPBP10, GTSF1, GUCD1, HAGH, HDDC2, HDHD3, HEATR1, HEATR6, HGH1, HGSNAT, HIGD1A, HIGD2A, HIKESHI, HM13, HMCES, HOMER2, HPF1, HPSE, HTT, IER3IP1, IFT20, IFT38, IFT46, IFT80, IFT88, IL16, ILRUN, IMPACT, INO80B, INO80C, INTS13, INTS14, INTS15, INTS2, INTS3, INTS6, ITFG1, ITIH5, JADE2, JAGN1, JKAMP, JOSD1, JPH3, KANSL2, KATNIP, KAZN, KCMF1, KCTD15, KCTD16, KCTD3, KCTD5, KCTD9, KIAA0825, KIAA0930, KIAA1143, KIAA2013, KIDINS220, KIFBP, KLF15, KLHDC10, KLHDC3, KLHDC4, KMT5A, KRTCAP2, KXD1, LACTB2, LAMP5, LAMTOR1, LAMTOR3, LAS1L, LCA5, LDAH, LENG1, LETM1, LHFPL5, LINS1, LIX1L, LMBRD2, LPCAT3, LRRC20, LRRC28, LRRC34, LRRC40, LRRC57, LRRC58, LRRC71, LRRFIP2, LSG1, LSM12, LTAP1, LTV1, LYRM2, LYSMD3, LZTS2, MAEA, MALSU1, MANF, MARCHF5, MARF1, MBOAT1, MBOAT7, MCFD2, MCMBP, MCRIP2, MCTP2, MCU, MDN1, MEAF6, MEGF11, MEPCE, MESD, METTL18, METTL22, METTL2A, METTL6, METTL9, MFF, MFSD11, MFSD6, MFSD8, MGST1, MICOS10, MIDN, MIEN1, MIGA2, MIMS1, MIMS2, MINDY3, MINDY4B, MINPP1, MIOX, MITD1, MKI67, MLLT6, MLST8, MMGT1, MNS1, MON1A, MORN3, MORN4, MORN5, MPDU1, MPV17, MPV17L2, MRAS, MRGBP, MRNIP, MRPS27, MRTFB, MSL1, MTFP1, MTMR12, MTMR9, MVB12B, MYCBPAP, MYG1, MYRF, MZT1, NAA10, NAA20, NAA30, NAA35, NAA50, NAA60, NACC1, NAF1, NANOS2, NANP, NAT10, NBAS, NCAPD3, NCBP3, NCDN, NCKAP1, NDC1, NDNF, NDRG3, NDUFAF1, NDUFAF3, NDUFAF4, NDUFB11, NECAP1, NEMP1, NFAT5, NFKBIA, NHERF2, NIF3L1, NIPSNAP1, NKAIN4, NKAP, NKRF, NOA1, NOAZFP, NOL10, NOL9, NOP16, NOP53, NPC2, NPM3, NRF1, NSMCE4A, NSRP1, NT5C3B, NTAN1, NTAQ1, NTMT1, NUDCD1, NUFIP1, NUP188, NUP205, NWD2, OCIAD1, ODAD2, OGFOD3, OPA1, OPA3, OPN4, OSCP1, OSTC, OTOP3, OXLD1, PAAF1, PACRG, PAIP2B, PAK1IP1, PARD3, PBDC1, PCM1, PCNX1, PDAP1, PDCD10, PDCD2, PDCD6IP, PDRG1, PEBP1, PER1, PET117, PEX5L, PGAP3, PGAP6, PGBD2, PGBD4, PGRMC2, PHACTR1, PHAF1, PHC2, PHF12, PHF14, PHF19, PHF5A, PHPT1, PHTF1, PIERCE1, PIGU, PIH1D1, PIK3AP1, PIP4P2, PLA2G12A, PLD4, PLGRKT, PLPBP, PNISR, POGLUT1, POGLUT2, POLD3, POLDIP3, POLR2M, POPDC1, POPDC3, POU2F1, PPFIBP2, PPME1, PPP1R14B, PPP1R15A, PPP1R21, PPP1R8, PPP4R2, PRADC1, PRDM13, PRKRIP1, PROM1, PRORP, PRPF19, PRPF38A, PRPF38B, PRRC1, PRRC2C, PRXL2B, PSENEN, PSME3IP1, PSME4, PTGR1, PTRH2, PTRHD1, PUDP, PUS7, PWWP2A, PXYLP1, PYGO2, PYM1, PYROXD1, QSER1, RAB11FIP2, RAB3GAP1, RABGAP1, RAP2C, RASD2, RASL10B, RBBP5, RBFA, RBM38, RBSN, REM1, RGP1, RIBC2, RILPL1, RIT1, RMC1, RMI1, RMND1, RNASEH2B, RNASEH2C, RO60, ROGDI, ROM1, ROMO1, RPAP1, RPAP2, RPP25L, RPP40, RRAS2, RRP12, RRP15, RSL1D1, RSPH1, RSPH10B, RSPH3, RSPH4A, RSRC2, RTF2, RTRAF, RUSF1, RWDD1, RWDD2A, RWDD4, SAMD8, SAPCD2, SASH1, SASS6, SCAI, SCCPDH, SCFD2, SCHIP1, SCOC, SDCCAG8, SDE2, SELENOM, SELENOT, SENP8, SERBP1, SERHL2, SERINC3, SETD3, SFXN1, SFXN2, SGCB, SGCE, SGF29, SGMS1, SGSM2, SGTB, SHCBP1, SHOC2, SHQ1, SIDT1, SKI, SKIC8, SLC22A14, SLC22A16, SLC38A12, SLC52A3, SLC66A2, SLC66A3, SLC67A2, SLC71A1, SLC75A1, SMCO4, SMDT1, SMG8, SMIM14, SMIM20, SMIM30, SMOC1, SMPD4, SMUG1, SOBP, SPAG7, SPATA17, SPG11, SPINK5, SPIRE2, SPOCK3, SPOUT1, SPPL3, SPR, SPRING1, SPRTN, SPSB3, SPSB4, SPTY2D1, SREK1IP1, STIMATE, STMN1, STOX1, STRIP2, SUCO, SUGP1, SUMF1, SUPT20H, SURF6, SV2A, SVOP, SZRD1, TACC2, TANGO2, TANGO6, TAPT1, TBC1D13, TBC1D19, TBC1D23, TBC1D31, TBC1D4, TBC1D7, TBC1D8, TCHP, TCTN2, TDRD3, TENT5A, TET3, TEX10, TGS1, THAP4, THAP8, THG1L, THOC3, THOC5, THOC7, THUMPD1, TIMCC, TIMM21, TIMM29, TIMMDC1, TIPRL, TLCD5, TM2D1, TM2D2, TM2D3, TM7SF3, TMA16, TMA7, TMC5, TMC7, TMCC2, TMEM11, TMEM115, TMEM120B, TMEM129, TMEM131, TMEM134, TMEM135, TMEM138, TMEM147, TMEM14C, TMEM161B, TMEM164, TMEM165, TMEM167A, TMEM169, TMEM17, TMEM170B, TMEM181, TMEM185A, TMEM198, TMEM201, TMEM205, TMEM208, TMEM214, TMEM216, TMEM222, TMEM223, TMEM231, TMEM242, TMEM256, TMEM258, TMEM259, TMEM33, TMEM35A, TMEM38B, TMEM39A, TMEM41B, TMEM43, TMEM50A, TMEM62, TMEM63C, TMEM65, TMEM70, TMEM86B, TMEM87A, TMEM9, TMEM94, TMTC1, TMTC3, TNFAIP8, TOLLIP, TONSL, TPD52L2, TPR, TPRA1, TPRG1L, TRAK2, TRAPPC11, TRAPPC12, TRAPPC13, TRAPPC6B, TRIAP1, TRMO, TRMT10A, TRMT10C, TRMT112, TRMT44, TRPA1, TSLIG1, TSLIG3A, TSN, TSPAN13, TSPAN33, TSPAN5, TSPAN7, TSPAN8, TSR1, TSR3, TTC1, TTC17, TTC21B, TTC39B, TTC5, TUB, TWSG1, TXNDC12, TXNDC15, UBALD2, UBL3, UBR7, UBTD2, UFC1, UFL1, UFSP1, UNC50, UNC79, UNC80, UQCC6, URB1, URI1, USE1, USH1C, USP6, UTP11, UTP14A, UTP15, UTP23, UTP6, VAC14, VGLL4, VKORC1L1, VMA21, VPS26C, VPS50, VPS72, VTA1, WASHC1, WASHC4, WASHC5, WBP11, WDFY2, WDHD1, WDR13, WDR20, WDR26, WDR36, WDR37, WDR44, WDR45, WDR47, WDR48, WDR5, WDR59, WDR7, WDR70, WDR83, WDR83OS, WDR89, WDTC1, WRAP53, XKR6, YIF1B, YIPF1, YJU2, YJU2B, YPEL2, YPEL5, ZBTB22, ZC2HC1C, ZC3H11A, ZC3H12C, ZC3H15, ZC3H18, ZC4H2, ZCCHC10, ZCCHC24, ZCCHC4, ZCWPW1, ZDHHC13, ZDHHC14, ZDHHC16, ZDHHC2, ZDHHC6, ZDHHC7, ZDHHC8, ZFAND2B, ZFAND6, ZFP36L2, ZFYVE26, ZIC2, ZKSCAN7, ZNF395, ZNF407, ZNF622, ZNF706, ZNHIT1, ZNHIT2, ZNHIT6, ZPR1, ZUP1, ZXDC

Column: ieaf066_suppl_supplementary_file.xlsx-7tm_1-Preferred_name
Genes (15): DRD1, DRD2, GNRHR, GPR119, HCRTR2, HTR1A, HTR7, NMUR1, NPSR1, NPY1R, OPN4, OR1L8, PRLHR, SSTR5, TACR2

Column: ieaf066_suppl_supplementary_file.xlsx-ABC-Preferred_name
Genes (16): ABCA3, ABCB10, ABCB6, ABCB7, ABCB8, ABCC2, ABCC4, ABCD2, ABCD3, ABCE1, ABCF1, ABCF2, ABCF3, ABCG4, ABCG5, IFT52

Column: ieaf066_suppl_supplementary_file.xlsx-GST-Preferred_name
Genes (8): EPRS1, GDAP1, GSTO1, GSTT1, GSTZ1, HPGDS, MTX1, MTX2

Column: ieaf066_suppl_supplementary_file.xlsx-enzymes_eggnog-Preferred_name
Genes (14): ACAT1, ALDH1L2, ALDH2, ALDH3A2, ALDH7A1, ALPL, CYP4V2, DHRS11, FDPS, HMGCR, HMGCS1, IDI1, MVD, MVK
